Paper: PMC12650479
Gene lists read by software from the paper's tables and supplementary files (Rummagene). Names were converted to human gene symbols, whatever the organism studied; row order is not kept.

Column: biomedicines-13-02655.nxml-Table_1-Receptor
Genes (5): S1PR1 S1PR2 S1PR3 S1PR4 S1PR5
